Paper: PMC10158827
Source: Rummagene, which extracts columns of genes from supplementary tables. Genes are given as human symbols even where the study used another organism, and not in the table's order.

Column: JEV2-12-12325-s004.docx-0-Target
Caption: (goat anti‐rabbit or anti‐mouse IgG). Details of the antibodies used are presented in Table **S2**  Supporting Information  Click here for additional data file
Genes (11): GP5, ITGB2, CD68, PECAM1, ITGA2B, ICAM1, ICAM2, CD14, PTPRC, MCAM, CDH5

Column: JEV2-12-12325-s004.docx-2-Target_gene
Caption: (goat anti‐rabbit or anti‐mouse IgG). Details of the antibodies used are presented in Table **S2**  Supporting Information  Click here for additional data file
Genes (5): IL6, IL4, GAPDH, IL13, IL10
